Paper: PMC3639398
Source: Rummagene, which extracts columns of genes from supplementary tables. Genes are given as human symbols even where the study used another organism, and not in the table's order.

Column: JCB_201302044.nxml--Protein
Caption: an RRM domain and ∼20% are annotated with a GO accession of RNA binding (**Table 1**)  Human RNA-binding proteins with prion-like domainsTNRC6AFUSATXN1TAF15EWSR1HNRPDLHNRNPDHNRNPA2B1ILF3HNRNPUL1HNRNPA1HNRNPABHNRNPA3TARDBPHNRNPUTIA1HNRNPA1L2HNRNPH1DDX5PSFHNRNPA0HNRNPH2DAZ2RBM14CSTF2TNRC6CSOX2CAPRIN1DROSHADDX17DAZ3DAZ1HNRNPH3CSTF2TCELF4TIAL1RBM33DLX2DAZAP1SUPT6HATXN2DHX9PSPC1GAR1SF1FUBP1EIF4G3EIF4G1
Genes (47): ATXN1 CSTF2T TIAL1 HNRNPA1L2 HNRNPH3 HNRNPH2 HNRNPU ATXN2 DROSHA HNRNPA0 TIA1 SOX2 HNRNPA2B1 EIF4G3 HNRNPH1 HNRNPDL CELF4 DDX17 ILF3 TNRC6C GAR1 HNRNPA3 EWSR1 HNRNPAB FUS HNRNPD RBM33 DAZ3 RBM14 DAZ1 TARDBP TAF15 DAZAP1 EIF4G1 HNRNPUL1 HNRNPA1 SF1 CSTF2 TNRC6A DLX2 PSPC1 FUBP1 DDX5 DAZ2 DHX9 CAPRIN1 SUPT6H
